Source: Rummagene, which extracts columns of genes from supplementary tables. Genes are given as human symbols even where the study used another organism, and not in the table's order.

Genes (7): ALKBH5, FTO, METTL16, METTL3, WTAP, YTHDF1, YTHDF3
Column: 13578_2023_Article_1066.pdf-4-Enzymes

Paper: PMC10329392
